Gene lists read by software from the paper's tables and supplementary files (Rummagene). Names were converted to human gene symbols, whatever the organism studied; row order is not kept.

Genes (14): APOC3, APOC4, APOE, C1R, CPN2, ERVMER34-1, FN1, HGFAC, HRG, ITIH2, ITIH3, ITIH4, MASP2, VWF
Column: 41598_2022_20658_MOESM7_ESM.csv--Title_Differences_in_the_protein_abundance_between_late-onset_preeclampsia_and_healthy_controls; 41598_2022_20658_MOESM8_ESM.csv--Title_Differences_in_the_protein_abundance_between_early-onset_preeclampsia_and_late-onset_preeclampsia; 41598_2022_20658_MOESM6_ESM.csv--Title_Differences_in_the_protein_abundance_between_early-onset_preeclampsia_and_healthy_controls
Caption: × 20 mm before being washed onto a column with a laser pulled emitter (**7**)  Supplementary Information 7

Genes (29): A2M, AGT, AMBP, AOC1, APOC3, APOE, B2M, C1R, CFD, CPN2, CST3, ENPP2, FN1, H2BC12L, H2BC14, HGFAC, HRG, IGFBP4, ITIH2, ITIH3, ITIH4, MASP2, PAPPA2, PDHX, SERPINA5, SVEP1, TF, TMSB4X, VWF
Column: 41598_2022_Article_20658.nxml--Protein
Caption: healthy pregnancy, respectively, and one protein was differentially abundant between EOPE and LOPE (Table **3**)  DE plasma proteins of preeclampsiaEOPE versus healthy pregnancyIGLV3-21FN1CFDIGFBP4PAPPA2CPN2HRGC1RITIH3CST3HGFAHPX/HEMOH2BC14H2BC12LTFSVEP1A2MSERPINA5B2MAGTAMBPTMSB4XENPP2APOEAPOC4-APOC2IGKV1-9IGHV1OR15-1ITIH4LOPE versus healthy pregnancyAOC1VWFPDHXAPOC3MASP2IGHV6-1amiDITIH2EOPE versus LOPE

Paper: PMC9646706
